Paper: PMC8431765
Gene lists read by software from the paper's tables and supplementary files (Rummagene). Names were converted to human gene symbols, whatever the organism studied; row order is not kept.

Column: ijms-22-09615.nxml--Transcription_Factor
Caption: are associated with platelet biogenesis and platelet disorders are summarized in Figure 2 and **Table 1**  Key transcription factors for platelet biogenesis and mutations found in inherited platelet disordersRUNX1GATA1FLI1NFE2MECOMETV6GFI1BIKZF5
Genes (8): RUNX1 NFE2 FLI1 GATA1 ETV6 GFI1B IKZF5 MECOM
